Gene lists read by software from the paper's tables and supplementary files (Rummagene). Names were converted to human gene symbols, whatever the organism studied; row order is not kept.

Genes (6): CD38, CD46, CD74, NCAM1, SDC1, TNFRSF17
Column: cancers-13-02712.nxml--Target
Caption: and 14.3 months, respectively [53]. It also revealed a manageable and safety profile [53,54,55] (**Table 3**)  Antibody drug conjugate (ADC) in MMBCMACD38CD138CD56CD74CD46

Paper: PMC8198014
